Paper: PMC11349784
Gene lists read by software from the paper's tables and supplementary files (Rummagene). Names were converted to human gene symbols, whatever the organism studied; row order is not kept.

Column: 40291_2024_Article_725.nxml-Table_2-Unnamed_0; 40291_2024_725_MOESM1_ESM.pdf-6-Unnamed_0
Genes (7): ALK RET BRAF KRAS ROS1 EGFR MET
